Paper: PMC4059611
Source: Rummagene, which extracts columns of genes from supplementary tables. Genes are given as human symbols even where the study used another organism, and not in the table's order.

Column: v1.xml-Table_1-Transporter
Genes (5): SLC47A1, SLC22A7, SLC47A2, ABCC4, ABCC5

Column: v1.xml-Table_1-Gene_Symbol
Genes (8): ABCC1, ABCC5, SLC22A1, SLC47A2, ABCC4, SLC22A7, SLC47A1, ABCB1

Column: v1.xml-Table_3-Transporter
Genes (8): ABCB11, ABCB4, SLC10A1, ABCG2, SLCO1B1, ABCC3, ABCC5, ABCC4
